Paper: PMC7860005
Source: Rummagene, which extracts columns of genes from supplementary tables. Genes are given as human symbols even where the study used another organism, and not in the table's order.

Column: or-45-03-1059.nxml--RBP
Caption: the 19 genes, 12 genes were negatively correlated with FTO mRNA expression in ESCC (**Table IV**)  Differentially expressed genes interacting with fat mass and obesity-associated protein and negatively correlated with cancer susceptibility candidate 15 expression in esophagus cancerGMDSCES2NAPRTAGFG2MXD1LPIN1SESN2SIM2CYP2J2BARX2RMND5BYOD1
Genes (42): ADAR, CELF2, CNBP, DDX54, DGCR8, DHX9, DKC1, EIF4A3, ELAVL1, EWSR1, FBL, FMR1, FTO, FUS, HNRNPA1, HNRNPA2B1, HNRNPC, HNRNPD, HNRNPM, IGF2BP2, LARP7, LIN28A, MBNL2, METTL14, METTL3, MOV10, MSI1, NOP56, NOP58, PTBP1, RBFOX2, RBM10, RBM5, RO60, SRSF1, SRSF10, SRSF3, TAF15, TARDBP, U2AF2, UPF1, YTHDC1

Column: or-45-03-1059.nxml--Gene_name
Genes (19): AGFG2, BARX2, CES2, CSTB, CYP2J2, GMDS, GPT2, LNX1, LPIN1, MXD1, NAPRT, PAQR5, PIM1, RMND5B, SESN2, SIM2, TREX2, VAV3, YOD1

Column: or-45-03-1059.nxml--Gene_names
Genes (12): AGFG2, BARX2, CES2, CYP2J2, GMDS, LPIN1, MXD1, NAPRT, RMND5B, SESN2, SIM2, YOD1
